Paper: PMC4438726
Source: Rummagene, which extracts columns of genes from supplementary tables. Genes are given as human symbols even where the study used another organism, and not in the table's order.

Column: CIN-14-2015-065-s001.xlsx-Sheet1-Column1
Caption: Supplementary Table 1. Proteomic biomarker ranking system applied to literature review of candidate biomarkers for the early detection of colorectal cancer for a serum based proteomic test. One-hundred and fifty-one candidate biomarkers were ranked based on the seven criteria outlined in the HDBR system
Genes (101): A4GALT, ALCAM, ANG, ANXA2, ARHGDIA, BIRC5, BMP4, BMP7, CASP3, CAV1, CCND1, CCR4, CCR6, CD44, CDCP1, CDKN2A, CHEK1, CLIC1, CLTA, CTNNB1, CTSB, CTSD, CTSH, CTSL, CXCL8, DES, DIABLO, DKK3, DMD, EGFR, ERBB2, ERBB3, ETV4, F2RL3, GRB2, GSTP1, H3-4, HAMP, HSPA1A, ICAM1, IGF1, IGF2, IGFBP2, IL10, IL2RA, IL3, IL4, IL6, IL7, ITGB4, JUP, KDR, KRT19, KRT7, KRT8, LMNA, LTF, LUM, MAPK8, MAPT, MCM7, MDM2, MGST2, MME, MMP1, MMP13, MMP2, MMP3, MMP7, MMP9, MUC1, MYC, NNMT, NOS2, PPP3CA, PTK2, RAF1, REG1A, REG4, S100B, SELE, SERPINE1, SMAD4, SPARC, SPN, SPP1, TERF1, TIMP1, TNC, TNF, TNN, TP53, TP63, TPD52, TYMP, VEGFA, VEGFB, VEGFC, VEGFD, VTN, WWP1
